Gene lists read by software from the paper's tables and supplementary files (Rummagene). Names were converted to human gene symbols, whatever the organism studied; row order is not kept.

Genes (300): LAIR1 NTRK1 CCR2 ADORA3 SEMA3E ANXA1 NECTIN2 ICAM3 CD226 TNFRSF17 TNFRSF1B SEMA4A GDF6 IL16 PLXNB1 HLA-DRB1 EFNA3 HGF TNFSF4 LEP CD8A CD72 TNFSF18 TIMP1 CRLF2 ICAM1 FGFR4 HLA-DQB2 LTBR CXCL2 KIT CCL19 ANGPT2 PLD2 SAA1 CD46 BMP6 RSPO4 IAPP FGF2 CSF3 CDH1 TNFRSF13B TNFRSF10C CCL24 FGFR2 XCR1 ACKR2 TYRO3 DLL3 WNT7B TNFRSF1A CXCR6 EFNA5 HLA-F RXFP4 EPHB6 TIGIT TGFB1 CD27 PRL PROS1 NPR1 PTGER3 CCL3 FCGR2A FCER2 GPR19 TNFRSF13C LGALS9 CCL25 ICOSLG EPHB4 FPR2 FAS TNFRSF10B SEMA3A JAM3 CD2 GRIN2D FLT3 LILRA4 ADORA2A CSF2 CCL3L1 CD80 EPHA4 EFNB2 ESAM CD200 TBXA2R EDA AXL VSTM1 CEACAM5 CD48 TG CXCL12 PDCD1 NOTCH4 IGF1 ADORA2B PLXNB2 BMP4 COPA CXADR CCR1 TNFRSF8 SIRPA WNT2B CXCR3 NPR3 TEK NECTIN1 GDF7 CEACAM1 GPR37L1 CCL2 CD47 GALR2 CD1D JAG1 FPR3 VGF HLA-DPB1 SELP CCR7 CXCL11 HLA-C CD28 GAL CD99 POMC C3 CRTAM HCRT CXCL1 LIF GDF11 TNFSF12 ERBB3 LRP5 NRG2 NOTCH2 HLA-A CSF1R FGF7 L1CAM FZD7 CD96 SEMA6D AVP CCRL2 BMP7 OXT ADORA1 FGF17 CD160 JAM2 CCR5 PDGFRB MERTK NRG1 CMKLR2 CSF1 SCGB3A1 ADCYAP1 DLL1 GPR75 CCL4L2 PF4 DSC2 CLEC2B EPHB2 CADM1 GUCY2C PVR C5 SPN NAMPT BTLA IL13 WNT5A CXCL13 CD74 PODXL CXCL10 KLRB1 WNT7A FGFR1 CXCR1 OSM MIF IL15 HLA-B FGF18 SCT NPR2 EPHB1 NOTCH1 ADGRL1 CCN6 TNFSF13 LTA ALOX5 NCR3 TNFSF11 LRP1 AGRP CMKLR1 SPP1 TFRC ADRB2 CALCA CCR10 CCL16 CALCB CXCL3 ACKR3 CXCL8 IDE CCL5 EFNA1 EPHB3 TNFSF10 IL6 PLXNC1 TNFRSF11B LRP6 TSLP NRP1 IL1B CALCR CCL4 PDGFB EPHA1 XCL1 PTPRC PTGIR HLA-G TNF FZD9 EPOR PECAM1 CD6 TNFRSF10A NMU CD44 FGFR3 TNFSF15 CD70 FFAR2 CCL22 GFRAL ADGRG5 FLT4 EPHA2 TNFSF9 HLA-DPA1 FLT1 WNT3 GRN CCR4 VEGFA NRP2 NPPA GDF9 FZD6 CTLA4 APP CD55 NGFR SELL CD52 FAM3C PGRMC2 DLL4 BMP8B BMP2 CCR3 TTR MET CD40 EFNA4 TNFSF14 LAMP1 TGFB2 CXCR2 HLA-E MDK CCR8 CX3CR1 NOTCH3 GPR42 DPP4 CCR6 WNT1 TGFB3 KIR2DL3 PPBP
Column: cir-22-0462_supplementary_table_s4_suppst4.xlsx-CellphoneDB_results-Unnamed_4
Caption: Supplementary Table S4  Click here for additional data file

Genes (314): CD244 CADM1 HAVCR2 TNFRSF11A PDGFC PTPRK WNT5A CELSR2 VIPR1 EDA2R FZD3 TNFSF13B ESAM LILRB2 GDF15 MC1R SCGB3A1 PTPRS CCR10 AIMP1 FLT3LG AXL CD1D EPHB2 SEMA3A FPR3 ICOS LGR6 CCL28 FZD4 BST2 CAMP TGFBR3 XCL1 CD36 ANGPT4 EFNA4 FZD1 NTRK1 CCL19 CXCR2 EPHB4 PDGFRB SIGLEC10 APP CXCL6 NGFR KLRK1 CALCR SEMA4G FGF23 XCL2 EPHB3 CCL2 FAM3C NAMPT SEMA3C MRC1 XPR1 CKLF JAM3 FGFR3 LILRB1 WNT3 CEACAM8 NPR1 FLT4 CCL4L2 CD86 OGN CEACAM1 SEMA4D ADGRG3 TNFRSF10D KIR2DL3 AGER ADGRG5 CCL3 LGR4 NRG1 CCR1 FZD5 LEPR ITGAL KIR3DL2 IL2 HEBP1 CD44 PDCD1LG2 ACKR4 NOTCH1 CXCL9 CD83 GPRC5B CXCR1 CLEC4M CD24 CCR8 ROR1 VIPR2 CCL3L1 HGF TNFRSF14 GUCA2B CCL26 TNFRSF4 DAG1 FGFR2 EPHB1 TNFSF11 ROR2 NECTIN3 IL15RA FGF7 SEMA4C KLRF1 KITLG IGF1R AVPR1A NECTIN1 CCR9 SIRPA SEMA3F SELPLG EPHA2 COPA EFNA3 MS4A4A ENHO INSL3 CXCL12 TNFSF13 MC5R NCAM1 CELSR3 CCR4 FPR2 LTB KLRC1 CCR2 SIGLEC1 NECTIN2 FZD8 HBEGF SORT1 CSF1R GHRL PDGFD CEACAM5 PLXND1 DSG2 NPR3 KLRG1 IL24 ARF1 ANTXR1 GRIN2C PRL CCL8 CXCL5 NMUR1 CD209 DPP4 CXCR4 SEMA7A PRLR FGF9 CNR2 CD58 NETO2 GAL FGFR1 CX3CL1 ANGPT1 CCL13 CCL7 SELL NPR2 CD47 GRN NOTCH2 WNT1 EPHA4 ADGRE5 DDR1 GPI C3AR1 FGFR4 ERBB3 MARCO KL TNFRSF1B CD200R1 TNF FASLG EFNA5 CR2 CD177 TNFRSF25 PTGER4 CSF1 PILRA FAM3B VEGFB KIR2DL1 TNFSF8 CXCR3 MRC2 GPRC5D TNFRSF9 LRP1 CCR5 CCL20 COLEC12 ADM LDLR CD274 PLAUR KDR FGFRL1 VSIR CD96 EFNB2 KIR3DL1 JAG2 ASGR1 DLL3 KLRC2 HRH1 GAS6 CCL17 HCRTR1 TMEM219 RLN3 ADGRV1 CD34 JAG1 MET SLC7A1 IDE FAS CLEC2D SORL1 CCL4 LILRB4 L1CAM SIRPG RYK VEGFA CCR3 VSTM1 ERFE CCL18 CD40LG ADM2 P2RY6 SLC1A5 EPHA1 FPR1 RIPK1 OXTR YARS1 CD22 HRH4 NOTCH4 TNFRSF18 AREG CSF3 C5AR1 EFNB1 TIGIT ALOX5AP TNFRSF12A ACKR3 SLAMF1 NOTCH3 RARRES2 MIF TNFSF9 LSR TNFSF10 SMO DLL4 CSF3R PGF NPPC CCL5 FZD2 TYRO3 LTBR CD80 FLT1 NECTIN4 ADRB2 NCR3LG1 CD38 CXCL16 ENTPD1 BAG6 CXCR5 ALCAM C5AR2 CCL23 CD70 SPN CCL14 PSAP IL16 CD226 TEK GALR1 TNFRSF17 TNFRSF1A WNT7A
Column: cir-22-0462_supplementary_table_s4_suppst4.xlsx-CellphoneDB_results-Unnamed_5
Caption: Supplementary Table S4  Click here for additional data file

Genes (95): COL4A2 MADCAM1 ICAM3 COL19A1 C3 ASAH1 GP1BA IL13 TGFB3 TGFB1 IL1RN TNC INHBB IL11 CD47 COL6A3 IL18 COL4A3 FGF2 IL2 COL15A1 IL33 LCK PLA2G2A COL10A1 BMP7 PLG PLAUR CD40LG COL18A1 JAM2 VWF COL16A1 VTN F10 IL7 COL3A1 COL13A1 VEGFA COL7A1 COL4A4 IL4 COL5A3 LAMA3 COL17A1 ALB F2 F11R PGF COL26A1 VCAM1 FN1 ICAM4 SPP1 IL1A COL8A2 OMD LAMC1 COL9A2 COL1A1 ICAM2 INHBA GDF11 IL1B IL3 L1CAM COL4A1 TGFB2 IL10 COL11A2 BMP3 ICAM1 MMP2 THY1 COL6A1 IL6 CDH1 BMP6 COL27A1 VEGFB FBN1 NRG1 SEMA7A IGF1 COL5A1 COL24A1 THBS1 COL1A2 COL9A3 COL6A2 IL21 JAM3 FCER2 CSPG4 IL15
Column: cir-22-0462_supplementary_table_s4_suppst4.xlsx-CellphoneDB_results-Unnamed_6
Caption: Supplementary Table S4  Click here for additional data file

Genes (16): IL1B IFNB1 ULBP2 ULBP1 NRTN MICB AMH IFNL1 MICA ULBP3 IL1A IFNG IL17C IL17A RAET1E IL1RN
Column: cir-22-0462_supplementary_table_s4_suppst4.xlsx-CellphoneDB_results-Unnamed_8
Caption: Supplementary Table S4  Click here for additional data file

Genes (1197): LGALS9 GSTP1 GADD45B UBASH3B RTN3 SDS HSPB1 RHEB LSP1 DDIT4 SERPINB2 PHF20L1 CPM CD36 RAB31 HLA-E GSTO1 EIF4G1 TUBA1B MS4A7 ODC1 CWC25 PPIA TPR RELT COMMD6 HGSNAT MT-CO3 YPEL2 SLC43A2 CCL2 RNPEP RNASE2 MAP3K2 KDM6B SAT1 SERTAD3 LGALS2 CCT5 LILRB2 C19orf38 HSP90B1 EEF1B2 UQCRH INSIG1 ARHGDIB GBP2 MAGT1 CHML SNX5 SRSF7 TMBIM4 ANXA7 UBE2L6 ACTN1 H2AC25 RTRAF SH3BGRL RASGEF1B THBS1 UQCRFS1 TOP2B PLXDC2 NLRP3 EIF3K CPNE3 BACH1 SPP1 CASP4 HP KLF2 SEPTIN7 B3GNT5 PHACTR1 CCDC69 POLR1D FLNA BCL2A1 PABPC4 CTSB CDA ERO1A HSPA6 TRIP12 CORO1B RHOC EIF4G2 NME1 MT-CYB LIMS1 GNAQ PHB2 CORO1C APP STK17A ISG20 HLA-DPB1 BCL2L11 PNPLA8 ENO1 SLC7A7 JARID2 HNRNPH2 SUMO3 SHISA5 FILIP1L MSL1 APOBEC3A STEAP4 DENND10 CD47 TALDO1 ACSL4 UQCRC2 IFNAR1 CD83 CHCHD2 CAPNS1 LUC7L3 FCGRT CKS2 PRDM1 FOS GHITM YBX3 GYG1 HCAR3 LGMN IFITM2 FBXL5 PIM1 EPB41L3 ARL4C GLTP MSRB1 H2AC6 TRA2A GNA15 EGR1 HSPA1A FLOT2 LRPAP1 APOC1 MARCO MYO1G CAPG CDC50A STX11 SASH1 CHCHD10 QKI PSMA7 JAK1 GMFG ATP6AP2 HNRNPA1 FLII PLBD1 XPO6 CASP1 NR4A2 EIF3A TGFB1 RHOB MSR1 BIRC3 HMGN2 YPEL5 RNF149 RSRC2 UBE2R2 HLA-DMB SNAI1 CLEC4A B4GALT5 ATP6V1A SEC11A SARAF MT-CO1 SULF2 GNB4 FGL2 ADD3 PSMA5 FPR3 RBBP6 HLA-DRB5 TM9SF3 EIF3D DICER1 ANKRD28 SELPLG UXT SLC30A1 RGS1 CFL1 TMEM59 ARPC5L PNN ZFP36L2 ZFP36L1 LILRA5 SMG1 NCOA4 RGL1 SCARB2 PXK SSR2 MOB1A DPYD NRG1 EIF4A3 CDC42 IFI6 HINT1 UPP1 IRAK3 VPS35 TMBIM6 ABHD5 S100A8 TUFM CR1 YWHAE PSMD2 CNPY3 PAPSS2 SNF8 MAFB IFI30 AGFG1 GNB1 SDSL PLAUR HNRNPK ABCE1 TAGAP CTDNEP1 ID2 AQP9 CCL3L1 ATP1B3 TOB1 CLEC4D RBP7 ATF3 INHBA CCNL1 GM2A CHST15 GK5 VPS26A EIF4E RBM39 USP16 SHKBP1 NAMPT PPARG EZR PADI4 SQOR SKAP2 RASA2 IL13RA1 PYGL CCNH KCTD20 TNFSF13B IGBP1 DAZAP2 DIAPH1 PFDN5 HLA-DPA1 PDXK MT-ND5 PRKAR1A EREG ZNF706 CD302 CHP1 RAB1B CTSL EGR2 P2RX7 SERPINA1 UBE2D1 TIMP2 IQGAP2 TMEM167A ARL5B FBXO9 FKBP1A CD72 NECAP1 PCMT1 COXFA4L3 LGALS3 EIF3L ATP1B1 MYH9 FIBP GAPDH TMSB4X MCL1 YWHAB RGS10 EID1 WDR1 RAN HLA-DQB1 ITGAM JUNB PROK2 IQGAP1 EEF1D RPL22L1 PABPC1 EPSTI1 HLA-C NUCB1 STAT1 CXCL1 BTG2 KLHL6 LBR COPS9 FUS NPC2 AP2S1 CD99 JAML CIITA MNDA NUFIP2 SLC20A1 ARHGAP10 ATG3 NFKBIZ FOLR3 PPIF SELL JMJD1C UHMK1 MTARC1 ANXA6 ST13 UBE2H HEBP2 APH1A ASGR2 ZNF467 ID3 ARPC2 CD9 CMPK1 HSPA1B HK1 CANX MEGF9 LAMP2 TUBA1A VCL PDE4D CAST HSD17B11 CTSC TUBB6 MMP19 SNN EMILIN2 SERBP1 GLA MT1E CSGALNACT2 NFKBID ACTN4 MELTF S100A6 TLR4 H1-2 CD84 ATP5MC2 VSIG4 FERMT3 XRN2 FCGR3A PECAM1 TSPO PELI1 ADAM17 MCEMP1 TENT5A PDCL3 IL1RAP ANKRD10 CD81 SLAMF7 ITPRIP PLP2 MT1A PIM3 ZBED11 DNMBP RGS2 RPN2 CXCR4 ANXA1 CRIP1 TNFRSF1B MGAT1 RBM3 HES1 ARHGAP30 GASK1B COPB1 MTDH MFSD12 CYP1B1 G3BP2 CXCL16 ATP6V1F COPA AP1S2 GUK1 LAPTM5 HMGN1 APBB1IP RASSF3 RAB3D RAB5IF PARVB ERGIC3 DOK2 CAPZA1 GNB2 TRABD PLIN3 SNX8 LTA4H HCLS1 CRTAP BRD10 PRDX3 GBP1 ACSL1 LTB4R S100A10 CES1 G0S2 RASSF5 PRNP SAMHD1 IGSF6 JUN SLC1A3 PPP3CA IER3 FPR2 CTSD CFP HMGB2 CLEC10A CD48 MPEG1 ATP2B1 CPPED1 PPP1R10 HDLBP TRAM1 TKT CAP1 CHD2 EVI2A TPT1 EIF3G ICAM1 LRRK2 STXBP2 MYADM ALKBH7 IL17RA RASSF2 RRP12 EMP3 HIC1 SCPEP1 CYFIP1 FNIP2 HNRNPM PFKFB3 SERINC5 AHR OAS2 SLC11A1 MT-CO2 SRSF9 RFLNB CALM3 S100A9 EFCAB14 GPRIN3 PLEK DNAJA1 SUMO2 TOMM7 HIF1A DNAJB1 ARLN IL1R1 TMEM123 YBX1 YWHAQ RSRP1 ATP6AP1 DAB2 SMS SIDT2 PEA15 MYLIP PTMA PSMD7 PPP1CA ATP5F1A VMO1 ARL4A PDIA3 ZMAT2 RALA JUND NR4A1 H1-10 ZYX C5AR2 CYBB VPS13C RAB5C GSN PAK2 PPP1R15A CHST7 VEGFA HPCAL1 CCRL2 CMTM6 FAM120A TAPBP GPSM3 BCKDK MT1X MVP ARID5A RBPJ TSHZ3 PDK4 UBC EEF2 SPG21 CCL3 TIPARP AMD1 H3-3B GLIPR2 FYTTD1 DDX24 ADA2 ENG CMIP SRP72 CYRIA SURF4 GNAI2 MSL3 CD52 NSMAF DDX60L TSPAN14 PHF21A GDI2 SDHC AKIRIN2 CALR PAG1 ACTR3 PTPRE CCDC71L HSP90AA1 CCPG1 WNK1 SLCO4A1 MT1H HAVCR2 PIK3R1 SNX2 MYD88 CTSS STT3B S100P KHDRBS1 IVNS1ABP SLC38A2 VIM MAFF ITM2B F5 AP2M1 PGAM1 EIF4E3 MXD1 PEBP1 ABI3 MGLL LPGAT1 CREB5 MPP1 PTGS2 ADIPOR1 STX4 PCNX1 ASPH CLN8 FABP5 RGCC NEU1 DUSP1 DYSF BHLHE40 KCNE1 CSF3R TMEM170B ERP29 HLA-DRA CLTC FBP1 MRC1 OTUD1 SOAT1 PIP4K2A LYN LAMP1 CTNNA1 CNDP2 MACROH2A1 SECTM1 CLIP1 ARHGAP18 IER2 SELENOT CXCL8 APRT IDH3G SERINC1 LAMTOR1 TUBB NUCKS1 COX7A2L CXCL2 CLIC1 SNX18 IRAK2 SMIM26 MALT1 MARCKS NUCLEOLIN KIF5B INTS6 AIF1 GPAT3 GNS CAPN2 RBMS1 NIN SLC16A10 DNAJC3 CD68 VSIR MTSS1 AVPI1 HSPH1 CARD19 SLC25A5 LILRA2 OSM ATP5MJ TAGLN2 DUSP6 PTEN MAP1S SLC2A3 TLN1 ITGA5 GPR183 SDCBP RNH1 HK2 ZNF267 ATP6V0B NUP214 ETS2 BIN2 EML4 CPD HLA-DMA AGTRAP BST2 WARS1 TRAF3IP3 PLAC8 SPTLC2 CLEC2B FAM162A KLF6 GABARAPL1 OAZ1 ADAP2 NFKBIE BAZ1A ICAM3 VASP PRKCB UBB FLNB NRP2 TAOK3 OLR1 PHLDA2 TUBB4B POU2F2 SLA TSC22D1 SMCHD1 CALM2 PNP IFITM3 PHLDA1 BAIAP2 PCF11 NEDD9 GPX4 PNISR MCTP2 METTL9 C1QC NABP1 ZBTB43 CAPZA2 LDLRAD4 HBEGF CCL7 LEPROT NCF4 COTL1 IL4I1 ARIH1 SAMSN1 TRIB1 FIS1 FPR1 SOCS3 LGALS1 MDH2 SP100 EIF3H ADAM8 CSTB SNX10 TFRC SGTB BIN1 PSME2 SF3B1 SSR1 RPS4Y1 CNBP CCR5 CREM FBL AGTPBP1 LYZ PPP1R15B CAPN1 CSDE1 NCF2 KTN1 MT1F RAP1A CEBPB BLVRB CSTA SEC14L1 PTTG1IP DUSP2 SF3B2 SELENOK PARP14 RAB8A FCGR2A SIRPA MARCKSL1 PDE4DIP PRELID1 CCR1 GPNMB RPN1 IER5 IRF1 TYMP CELF2 SERTAD1 DEK ANPEP TNFRSF1A RPS27L MYO1F CYTIP NACA GLIPR1 PTP4A2 ZEB2 RIPK2 CCL4L2 SET MAP3K20 ZNF703 EIF4A2 PCBP2 GNA13 RAB27A MAPK14 NAP1L1 ARFGAP3 RACK1 TPM3 SLC25A3 SNX9 SEPTIN9 PGLS HCAR2 LHFPL2 DUSP4 NDUFB9 TOMM20 VMP1 NPM1 ACP5 BID ZFAND5 BNIP3L S100A12 HSPD1 SMIM3 RIPOR2 LY6E CD93 KLF4 OS9 SQLE NDUFB1 NDRG1 ROCK1 WDFY3 MYL12A ADM TM9SF2 MYL6 MITF TNFAIP3 LMNB1 NAGA ANP32B MS4A4A DDX3Y OSBPL8 PLA2G7 FTH1 CTSA NFE2L2 RNF130 CSF2RB ATP6V0D1 SMAP2 ABCA1 LDHA BNIP2 CCL4 SGK1 MAP4K4 LAP3 LCP1 LRG1 FCN1 SLC8B1 ATP5F1E ARPC1B VNN1 IRS2 KLF9 TGFBI CD163 IL18 C1QB MX1 TRMT6 MAFG SYF2 HERPUD1 RNASET2 PGD SOD2 CD74 CLK1 NAIP MT1M MGST1 HMOX1 PPP1CB PGK1 ANXA5 WSB1 CTSH ARPC5 FGR PRAM1 MT2A RUNX3 FAU CDKN1B SDF2L1 ACTR2 FOSB GALNT1 TRIM25 DOCK2 B2M HSBP1 FNDC3A NOP53 BTG1 CDKN1A TPP1 EMB UCP2 SEC62 PDE4A FMNL2 ACTB LIMK2 CYB5D1 ALOX5AP PID1 DDX3X PLK3 BASP1 AOAH COX4I1 NIBAN2 CSF1R CYB5R4 AREG SQSTM1 LPCAT2 CD4 HOOK3 SIGLEC10 MAP2K1 ITGA4 TSC22D2 VAMP8 ISG15 ZC3H12A DNPH1 CCND3 PHC2 MT1G THRAP3 SPCS3 CCDC107 HLA-A ARHGAP26 SLC25A37 HMGA1 TPM4 ATF5 F13A1 TASL P4HB CDKN2D ARL6IP4 SLC36A4 HNRNPR MSN FYB1 EVL ZMIZ1 SLC31A2 TAX1BP1 PTBP3 WIPF1 CD86 BZW1 PRPF8 SRP9 RETN PNRC1 PTPRC CHMP1B HSP90AB1 BCL6 TCN2 OSCAR PSMB6 DUSP10 SLAMF8 CSRNP1 CAT ERICH1 RHOA NFKBIA ZC3H13 EEF1A1 VNN2 CYCS TTYH3 FKBP5 EIF3M LILRB1 PIK3AP1 HLA-DRB1 HRH2 EIF4A1 TMOD3 CITED2 MIDN BCAT1 CARS2 VDAC1 CD55 PRDX1 LDLR HEXB HSPE1 ANKH EIF2S3 SKP1 ATP5F1B ITGB1 SMC1A DDX46 CTBS VCAN MYL12B PTGER2 SATB1 LYPLA1 PMAIP1 SLC25A6 IFRD1 PLIN2 NFE2 EMP1 ARPC4 SH3KBP1 FCAR SND1 SEC61A1 LIPA REL SEL1L ADGRE5 SERINC3 HSPA8 ITGB2 APEH STOM CD14 JPT1 DDX17 ZFP36 ATP5PB QPCT NDUFB5 XRCC5 BCAS2 EIF3F ADGRE2 CREBL2 PKM SEC61G HOPX CLEC7A IL1R2 ALCAM ATRX RAB11FIP1 UBR4 SERPINB1 CPVL M6PR HLA-B PPT1 PSMB2 APLP2 ERGIC1 RABAC1 TMEM71 CKAP4 KLF10 TSC22D3 PRDX5 ALDH2 HES4 PPM1G SWAP70 ZDHHC20 CTNNB1 SDC2 ADA PER1 UBA52 PPP4R2 KLF7 DBNL ARRDC3 MERTK TOMM22 IL1RN EIF2S2 GRINA ZNF331 GCA TNFAIP6 ARID5B CORO1A BRK1 EIF4EBP2 SNX17 ARPC3 TGIF1 ACSL3 DOCK8 FES FKBP4 MBOAT7 GLT1D1 MT-ATP6 EIF3E C1QA DNAJC5 GRN CCNI MTPN ADAM10 EIF4B PSMD8 CYRIB NFKB2 CD63 EVI2B TIMP1 FRAT1 THBD TMPO XRCC6 PSAP BST1 POR ACTG1 SYK CD300A TREM1 HLA-DOA SLC25A25 TBC1D8 USP15 LTAP1 FKBP8 RNF144B PDIA6 PTGER4 HADHA NFIL3 CEBPD TGOLN2 UQCRC1 PEPD S100A4 QSOX1 HNRNPU TLR2 CD37 CLEC4E BRD2 ID1 HLA-DQA1 CST3 HSPA5 LMNA TMED2
Column: cir-22-0462_supplementary_table_s3_suppst3.xlsx-Marker_genes_MoMf-MoMf_cluster_marker_genes_related_to_Figure_2
Caption: Supplementary Table S3  Click here for additional data file

Genes (843): TIMP3 TSC22D3 CSGALNACT2 SMIM3 RFK MX2 MGAT1 C1QC CAPG EXT1 WARS1 ALDH1A2 AXL TMED10 PRDM1 AQP9 LHFPL2 SIPA1L1 LYVE1 EMD FPR2 TNFRSF4 PNRC1 NDST3 ANPEP MOB3C IER5 LILRA5 ANXA5 NCOA7 DSC2 ABL2 GDF15 BZW1 IL1R1 GRINA MARCKSL1 B3GNT5 CCND2 ENPP2 FCGR3A P4HA1 TNFRSF21 FMN1 AVPI1 RNASE1 AIG1 IL4I1 FOS WTAP MT-ND2 ANXA11 ETNK1 PDK4 AREG PHACTR2 RAB13 MNDA DMXL2 MT1E MFSD12 KMT2E DTX3L PRR13 SLC12A7 SLCO2B1 PYGL EDF1 FCGR2A CLEC7A TNFRSF1A GAS7 SPTLC2 HEG1 TMC8 CEMIP2 BIRC3 IFI35 MTSS1 HES1 NCF1 AHNAK LAPTM4A SNX2 HLA-DRA CD163 BLVRA BST2 JDP2 NPM1 IER2 SEC61B IFI6 PLEKHO1 PIK3AP1 LGALS2 ATP6V1F PAPOLG CTNNB1 ASAH1 TIPARP MARCHF1 GCLC MAFF SLC7A8 BANP OSM NEK6 MAF CCR1 JUND CD300E ALDH2 FGR CREG1 BTG1 ZFP36L1 SCIMP HECTD1 CFP PRKAG2 FRMD4A MT-ND4L UBA52 TXNRD1 ACP2 FABP4 FOSL2 PLAUR TBC1D8 GLIPR1 RAB3IL1 TLR4 ATP11C MKNK1 PDCL3 HAMP LILRB5 FRMD4B RGCC IRF8 C5AR2 ABHD12 TPM4 TIMP1 SATB1 NR4A3 STOM MS4A6A DOK2 MMD STK10 IL18BP CBR1 MT2A GLDN UBXN11 CLEC4E SLC6A6 HMGB2 REL IDH1 C1QA SIRPA COMT VCAN SECTM1 ARRDC3 EEF1D CDC37 VAMP8 FAU PSME2 PLCB2 RPS4Y1 TREM2 CD68 PCM1 DST CCDC107 IL1R2 RACK1 TMSB10 PVR SRSF2 MPEG1 CCND1 HCAR2 CD74 CTSH ATP13A3 SIGLEC11 CLIC2 MT1G STON2 FLVCR2 SDC2 STX4 CSF2RA TIFA HSP90AB1 CD52 TBXAS1 UBE2L6 PRDX1 GYPC MRC1 PSMD8 FLT1 MACROH2A1 PHACTR1 GAPDH PAG1 GPR183 SHE GADD45A EPAS1 TALDO1 USP53 LMNA TMEM219 H3-3A ARID5B HLA-DQB1 UPP1 ATP2A2 CTSD GNA13 CXCL2 IFITM3 HLA-DMA CD81 MGLL GOLGA4 RAB31 EPB41L2 ANXA2 SLC8A1 CASP1 CD33 TLE5 CHST11 APOL6 CHML GLIPR2 ASAP1 TNFSF10 DDIT3 LGALS3BP NCF2 ELF1 AP2A2 FCGRT ITGB5 FPR1 TRIM22 SNX18 SOX4 HLA-DRB1 EHD1 IL6 HGF CCR7 TMEM123 OAS2 EIF2AK2 GPAT3 GIMAP4 HIC1 SLA HLA-DQA1 PEA15 LYN ITM2B SIGLEC7 FEZ1 PRDX6 SNX8 PLAAT4 CST3 PTEN PLIN2 EPB41L3 OLR1 SERPINB1 SAMHD1 CAPN2 DUSP1 HSPD1 KCTD12 CORO1C SULT1A1 ALB CCL3L1 CSTB SIGLEC10 CYP1B1 TPP1 ZNF217 IFIT3 SELENOP RAB7B TSPAN4 THBD SLC11A1 HPCAL1 OTUD1 PTPRE TSC22D1 VAV1 FEZ2 FAM20C QPRT ABHD2 PRNP RGS10 FUCA1 TMEM176B HNMT GPNMB EPN1 USF2 COX17 ATP6V1B2 SNX5 C1QB AMPD2 SELENOK ARHGAP10 S100A11 ALDH1A1 IFIH1 RAN IFI27 MERTK MAP4K3 PDLIM2 A2M PLPP3 SNX6 ENO1 FFAR2 TLE3 STAB1 PARP14 RHOC TMEM37 GIMAP7 XAF1 C1orf162 SLC41A2 ST14 ZC3HAV1 CYBB ACTR3 SLC16A10 DENND4C SIGLEC1 LPL ACTG1 EHBP1L1 RNF141 HBEGF DUSP5 ALOX5AP ARHGEF12 MCOLN1 FNBP1 ETV5 TFRC CCL4 HEXB CD14 HM13 EMILIN2 NAMPT VCAM1 LIMS1 PKIB LGALS1 TENT4B ADAR ALKBH7 SIGLEC14 EEF1B2 LY6E GM2A WWP1 LGALS8 IL10 CXCR4 ADGRG6 SASH1 SDC4 NECAP2 CBLB CD4 ME2 NINJ1 TIMD4 ID1 AIF1 BCAP31 IL10RA FBP1 DUSP10 IFITM2 PRCP PECAM1 PLD3 TWF2 UBE2R2 SNX10 RGS19 CPEB4 LYZ GBP1 MT1A HMGA1 SERPINB6 ARAP2 TP53BP2 MT1X LMO2 PLEKHO2 CCL8 TMIGD3 SPATS2L RHBDF2 RABAC1 CD5L ACP5 CCL4L2 CUL9 KLF2 NAP1L1 BTF3 ACSL3 TMC6 ARHGAP5 CMKLR1 EEF1A1 RGS2 SLC7A7 RNF144B SSR3 ARHGAP22 PABPC4 PKM ME1 TCN2 CYP27A1 IFI44L SLC46A1 ADAP2 ACVRL1 APBB1IP UTRN BCL2A1 FGFR1 PTTG1IP SRSF5 SPIC ERN1 CETP ADGRE5 MT1F TUBB6 FLNA B3GNT7 ABCA1 ICAM2 SUCNR1 WSB1 VKORC1 GLUL PDXK SELPLG EIF4E NAA20 PSMB9 F13A1 VSIR PARP9 PIM3 EMP1 APOC1 ARL4C IRF7 BLVRB GCH1 IDI1 LILRB1 ABI3 IFIT2 VAMP5 CNTLN ITGB2 MYO1E CARD16 CALHM6 ARFGAP3 C2 RSRP1 PLXDC2 ASPH GPBAR1 CCL3 RCSD1 ATP6V1G1 RHOB SPHK1 SAMD9 BCAT1 SCD RAC1 GSN FABP5 ITLN1 PLAC8 MRAS ZNF706 MX1 NR4A1 CPVL KLF6 MAP3K8 TSHZ1 GLRX LRRC25 MCUB CPM CEP68 DUSP2 PTK2 TLE1 RHEB INSIG1 ITGB1 IL7R SP110 PSTPIP2 GCA C1orf54 GIMAP1 DUSP4 RSAD2 PRRG4 ZMIZ1 ATP1A1 ISG15 HLA-DPB1 TAGAP ABCG1 SDC3 HCK CD37 TPMT SPP1 RAB32 LITAF BHLHE40 DHRS9 RXRA STAT2 MYO1F TMT1A SLC40A1 HMGN1 ATP6AP2 MYL6 SDSL NACA UBE2J1 PPIB CD38 FYN LGMN ATP6V1H LILRB2 FCN1 WIPI1 BTG2 SERPING1 CYBA SMAP2 HCAR3 SLAMF8 CMPK2 LPCAT1 MXD1 ITPKB BCAM AGFG1 GEM IL6R GFOD1 SLAMF7 VMP1 LRRFIP1 VMO1 VSIG4 SLC16A3 GNB2 HSPA5 SMPDL3A DBI TXN CXXC5 CALCOCO2 VDAC1 GSTO1 C6orf62 NUMB PDE4B ETV3 HLA-E TPI1 EIF1B HLA-DPA1 NAV1 FAM120A CCDC85B PYCARD C5AR1 CSTA CLIC1 SEC14L1 TMEM26 ACTN1 CD99 CALM3 CNDP2 GBP4 RTN4 NRIP1 DAPK1 CDH5 IRAK1 PRELID1 MYD88 BIN1 SERINC1 CSF1R ITGAX C11orf96 NEU1 LILRA2 NRP2 ANKRD28 CD48 CD36 KCNMA1 HK3 LY96 SLC2A3 LDHA DYSF ADI1 SGK1 S100A6 FTL JUN NIBAN1 SOCS3 NCOA4 EMP3 TRPV4 NCKAP1L INHBA OGFRL1 XBP1 OTOA NAGK SSR4 FNIP1 SLC16A9 CYRIB IL6ST CD55 RBP7 GPX4 TAGLN2 CSRP1 FTH1 LAP3 RNASET2 TSPO SSR2 SIAH2 SAMD9L KYNU JAML LY9 TSPAN14 HCST IFT74 SH3BGRL3 ADM EGR2 HMG20B CXCL3 SHISA5 IL2RA LGALS3 MS4A7 IL1B ANKH HMOX1 RNF213 TCF7L2 KDELR2 ALCAM FSCN1 GLA GFRA2 MYO9A ARHGAP4 CADM1 CTSS JARID2 RNH1 YWHAZ MGAT4A BBLN FCER1G VASP GSTP1 OSBPL8 ISG20 SERPINE1 RNF149 ITPR2 CORO1B RARRES1 NFKB1 PRR5 DAB2 EZR FCGR2B FNIP2 PRKCB GPR65 SLC9A9 ICAM1 PLTP RALA SOD2 TRIM14 MBP ARHGAP18 ST3GAL6 KLF4 VIM HNRNPA1 RAPH1 TREM1 RND3 NR1H3 EGR1 MALT1 SLC43A3 FOLR2 BID CLEC10A COLGALT1 NRIP3 IFIT1 MMP19 CFD MITF APOE RAPGEF2 FNDC3A SDS CD109 CAVIN2 TRAF5 MT-ND3 NOPCHAP1 COPE SAMSN1 NFKBIZ LSP1 FKBP2 GK LAG3 SCN1B RGL1 CXCL12 CCR5 BMP2K IL1RN NFIA SEC11A PLA2G7 CTSB ADAMTS2 FMNL1 NAIP CXCL8 MSRB2 ALOX15B PDGFC CREB5 FDX1 ANXA1 S100A10 ADAM10 TMEM70 LDHB TRIB1 ZNF331 MARCO SYAP1 CR1 LST1 OSTF1 FYB1 MATK EREG RASAL2 IQGAP2 TAPBP GPRIN3 ZFP36L2 CALR HSD3B7 SNRPB SLFN11 HCLS1 SUMF2 MMP9 SPAG9 GNG2 TXNIP P2RY13 PAPSS1 COXFA4L3 AKIRIN2 PHLDA1 RBM39 CD9
Column: cir-22-0462_supplementary_table_s3_suppst3.xlsx-DEGs_c9_vs_c4-14-DEGs_between_TAM_and_KC_1-2_related_to_Figure_S1G
Caption: Supplementary Table S3  Click here for additional data file

Paper: PMC10070171
